Gene lists read by software from the paper's tables and supplementary files (Rummagene). Names were converted to human gene symbols, whatever the organism studied; row order is not kept.

Genes (8): CERS1, CERS2, CERS4, SMPD1, SMPD3, SPTLC1, SPTLC2, UGCG
Column: v1.xml-Table_1-Gene

Genes (7): ATF4, BAX, DDIT3, DNAJC3, EDEM1, HSPA5, WARS1
Column: v1.xml-Table_2-Gene

Paper: PMC4406771
